Paper: PMC8422857
Gene lists read by software from the paper's tables and supplementary files (Rummagene). Names were converted to human gene symbols, whatever the organism studied; row order is not kept.

Column: NIHMS1714593-supplement-Figure_3.xlsx-Fig_3h-Unnamed_1
Genes (7): ACTA2, COL1A1, COL1A2, COL4A1, DES, GAPDH, VIM
